Paper: PMC10210411 (part 5 of 7)
Gene lists read by software from the paper's tables and supplementary files (Rummagene). Names were converted to human gene symbols, whatever the organism studied; row order is not kept.

Column: 13058_2023_1627_MOESM5_ESM.xlsx-Triple-Negative_Stages_I-III-hgnc_symbol
Genes (2090): A2ML1, A3GALT2, AAR2, ABCA12, ABCA3, ABCB1, ABCB10, ABCB4, ABCC11, ABCD2, ACAA1, ACADSB, ACAP3, ACAT2, ACD, ACHE, ACOT8, ACOX2, ACP4, ACRBP, ACSL5, ACSL6, ACSM1, ACSM4, ACTA1, ACTC1, ACTG1, ACTL10, ACTL6B, ACTN2, ACYP1, ADAM10, ADAM11, ADAM15, ADAM23, ADAMTS14, ADAMTS16, ADAMTS19, ADAMTS20, ADAMTS8, ADARB2, ADCY10, ADCY5, ADGRE3, ADGRF4, ADGRG3, ADGRG4, ADGRL1, ADGRL3, ADGRV1, ADH1B, ADH5, ADIPOQ, ADPGK, ADPRS, ADRA2B, AEBP2, AFAP1L2, AGAP1, AGBL2, AGER, AGO3, AGPAT1, AGPAT5, AHRR, AIM2, AIP, AJAP1, AKAP3, AKAP5, AKR7L, ALDH1L1, ALG8, ALKBH2, ALKBH7, ALKBH8, ALOX15B, AMACR, AMELX, AMFR, AMIGO1, AMTN, AMY2A, ANAPC11, ANK1, ANKMY1, ANKRD11, ANKRD13B, ANKRD17, ANKRD22, ANKRD23, ANKRD30A, ANKRD36B, ANKRD36C, ANKRD7, ANO10, ANO4, ANOS1, ANTKMT, ANXA10, ANXA5, AP1S2, AP3S2, AP4M1, APBA3, APC2, APLP1, APLP2, APOBEC3A, APOBEC3C, APOBEC3D, APOBEC3F, APOBEC3G, APOBEC3H, APOBR, APOD, APOL2, APOL3, APOL4, APOL6, APTX, AQP6, AQP7, ARFGAP2, ARG2, ARGLU1, ARHGAP12, ARHGAP25, ARHGAP26, ARHGAP29, ARHGAP39, ARHGAP9, ARHGDIA, ARHGEF19, ARHGEF25, ARHGEF7, ARID1A, ARID1B, ARL11, ARL13A, ARL16, ARL4D, ARRDC1, ARRDC5, ARSF, ASB18, ASB7, ASGR1, ASIC3, ASMTL, ASPA, ASPHD2, ASPRV1, ASPSCR1, ASTN1, ATE1, ATF6B, ATG12, ATG4B, ATG4D, ATG9A, ATP12A, ATP13A2, ATP1A2, ATP1A4, ATP1B2, ATP23, ATP2A1, ATP2A3, ATP2B3, ATP4A, ATP5F1A, ATP5MC3, ATP5MJ, ATP6V0B, ATP6V0E2, ATP8B4, ATPAF1, ATRAID, ATRX, AXIN1, B3GALT6, B3GAT3, B3GNT9, B4GALNT4, BAG2, BAG6, BAP1, BARX2, BATF, BATF2, BBS5, BCAN, BCAT1, BCAT2, BCL2L14, BCL2L15, BCO1, BEX1, BHLHE41, BICRA, BIN2, BIN3, BIRC7, BLM, BLNK, BLOC1S2, BLTP3B, BLVRB, BMAL2, BMP5, BMP6, BOK, BORCS5, BORCS8, BRD2, BRD9, BRSK1, BRSK2, BSDC1, BST2, BTBD16, BTBD8, BTN2A1, BTN2A2, BTN3A1, BTN3A3, BUB3, C10orf88, C10orf95, C11orf16, C11orf24, C11orf65, C11orf91, C12orf42, C12orf56, C12orf71, C14orf180, C17orf100, C17orf107, C18orf32, C19orf38, C1QTNF3, C1QTNF7, C1QTNF9B, C1orf122, C1orf35, C1orf50, C1orf74, C2CD5, C3orf62, C4B, C4BPB, C5orf34, C6, C8orf34, C8orf58, CA13, CA2, CABP7, CACNA1A, CACNA1I, CACNG1, CACNG4, CACNG8, CACTIN, CADM2, CALCB, CALN1, CAMP, CAMTA2, CAPN10, CAPN12, CAPS, CARD10, CARD11, CARD16, CARS2, CASK, CASP1, CASP4, CASP7, CASP8, CASTOR2, CBLN1, CCAR2, CCDC117, CCDC122, CCDC127, CCDC141, CCDC144A, CCDC146, CCDC169, CCDC17, CCDC171, CCDC184, CCDC39, CCDC61, CCDC82, CCDC90B, CCDC91, CCER2, CCL13, CCL3L1, CCL3L3, CCL7, CCL8, CCNJL, CCR5, CD163L1, CD164, CD164L2, CD177, CD1E, CD200R1, CD209, CD226, CD247, CD27, CD274, CD28, CD300A, CD300C, CD300E, CD320, CD37, CD40, CD52, CD80, CD83, CDA, CDC42EP2, CDC50A, CDH12, CDIP1, CDK10, CDK11A, CDK11B, CDK12, CDK20, CDK5RAP3, CDSN, CDX1, CEL, CELF3, CELF4, CEMP1, CENPB, CEP135, CEP250, CERS4, CES1, CES2, CETP, CFAP144, CFAP418, CFAP45, CFAP46, CFAP58, CFAP91, CGB7, CGN, CH25H, CHD2, CHIC1, CHIT1, CHMP1A, CHMP6, CHN2, CHRFAM7A, CHRNB2, CHST13, CHST6, CHSY1, CIAO2B, CIB2, CIDEA, CIDEC, CIITA, CILP2, CIMAP3, CITED1, CITED2, CITED4, CKM, CLCNKB, CLDN10, CLDN18, CLDN2, CLDN23, CLEC12A, CLEC18C, CLEC2B, CLEC2D, CLEC3B, CLEC6A, CLEC7A, CLIC2, CLIC6, CLPP, CLPSL1, CLPTM1, CLSTN1, CLU, CLUH, CMPK2, CMTM4, CNKSR1, CNOT6L, CNPPD1, CNR1, CNR2, CNTFR, CNTN4, CNTN5, CNTNAP3B, COL6A5, COL6A6, COL9A2, COLEC10, COPS4, CORO1B, COX18, COXFA4L3, CPA6, CPB1, CPLANE2, CPNE1, CPNE4, CPNE6, CPNE9, CPSF2, CPSF6, CPT2, CPXM1, CPZ, CR1, CR1L, CRACR2B, CRHR2, CRISP3, CROCC, CRTAC1, CRYBB3, CRYBG2, CSH2, CSMD1, CSRP3, CST1, CST2, CST3, CST6, CTAGE6, CTAGE8, CTAGE9, CTBP2, CTDP1, CTRL, CTSC, CTSV, CTSW, CTU1, CTU2, CUEDC2, CUTA, CUX2, CUZD1, CWF19L2, CXCL10, CXCL11, CXCL6, CXCL8, CXCL9, CXCR1, CXCR5, CXXC1, CXorf65, CYB561, CYB5R4, CYP24A1, CYP4A22, CYP4B1, CYP4F3, CYP4V2, CYSRT1, CYTH1, DACH1, DBH, DBN1, DCC, DCK, DCLK3, DCSTAMP, DCTN1, DCUN1D2, DCXR, DDC, DDX10, DDX11, DDX17, DDX28, DDX60, DDX60L, DEAF1, DEF8, DEPDC7, DERL2, DES, DFFB, DGKI, DGLUCY, DHRS2, DHRS4L2, DHRS7B, DHX38, DHX58, DIO3, DIPK1A, DIRAS1, DIRAS2, DKK2, DMAC2, DMBT1, DMC1, DMXL2, DNAH9, DNAJB1, DNAJB14, DNAJB2, DNAJB7, DNAJC1, DNAJC11, DNASE1L1, DNASE2B, DOK2, DPH1, DPH7, DPP8, DPT, DQX1, DRC2, DRC4, DRC5, DRC8, DRD4, DRP2, DSCAM, DSTYK, DTX3L, DUS1L, DUS2, DUSP22, DUSP28, DVL1, E2F4, ECEL1, ECHDC2, ECI2, ECRG4, EDA2R, EDAR, EDC4, EDN3, EDNRB, EDRF1, EED, EEF1AKMT2, EEF2, EFCAB11, EFNA3, EFNB3, EGFR, EGLN3, EHMT2, EIF2AK2, EIF2AK4, EIF2B4, EIF3CL, EIF3I, EIF4E, ELAVL2, ELF3, ELFN2, ELMO3, ELN, ELOVL2, EMC4, EMC8, EMID1, EMP3, ENDOU, ENDOV, ENGASE, ENKD1, ENKUR, ENO3, ENPP1, ENPP3, ENPP7, ENTHD1, ENTPD7, EPB41L4A, EPB42, EPGN, EPHA5, EPHA7, EPHA8, EPHB2, EPHX2, EPHX3, EPS8, EPS8L1, EPS8L2, EPSTI1, ERAP2, ERCC1, ERCC6L2, ERCC8, ERF, ERGIC3, ERICH6B, ERMAP, ERN2, ERO1B, ERVFRD-1, ESRRB, ETFBKMT, ETNK1, ETV7, EVA1B, EVI2A, EVI2B, EXOC1, EXOC3, EXOC3L1, EXOC3L4, EXOSC6, EXOSC8, F12, F5, F8A1, F8A2, F8A3, FAABTP, FAAH, FAAP100, FABP4, FABP7, FAH, FAIM2, FAM111A, FAM133A, FAM135B, FAM171B, FAM178B, FAM20A, FAM20B, FAM216B, FAM219A, FAM24B, FAM25G, FAM3A, FAM3B, FAM53B, FAM76B, FAM86B2, FANCM, FARP1, FASLG, FASN, FAT3, FBN2, FBRSL1, FBXL13, FBXL15, FBXL8, FBXO31, FBXO42, FCER2, FCGBP, FCGR2C, FCGR3A, FCGR3B, FCN1, FCSK, FDXR, FEM1A, FEZF2, FFAR2, FGD3, FGD6, FGF14, FGF5, FGFBP2, FGFR3, FGFR4, FHAD1, FHIP1B, FHIP2B, FHOD1, FIBIN, FKBP5, FLG, FLOT1, FLYWCH1, FMN1, FMN2, FMNL1, FMNL3, FMO4, FOXC1, FOXD3, FOXD4L5, FOXG1, FOXJ3, FOXK2, FOXO1, FOXQ1, FPR2, FRAT2, FREY1, FRMPD1, FRYL, FRZB, FSIP1, FST, FURIN, FUT6, FYB1, FZD10, FZD3, GAB3, GABARAPL1, GABBR2, GAD1, GALNT4, GAN, GATD1, GBP1, GBP2, GBP4, GBP5, GBP6, GCNT3, GDA, GDNF, GDPD3, GGT1, GIMAP1, GIMAP2, GIMAP4, GIMAP5, GIMAP7, GIMAP8, GINS2, GIT1, GJC1, GLB1L, GLIS1, GLRX3, GLTP, GLYAT, GNA11, GNAO1, GNB4, GNLY, GNS, GOLGA6A, GOLGA6C, GOLGA6L19, GOLGA6L4, GOLGA6L9, GOLPH3L, GOT1, GPAM, GPATCH11, GPATCH3, GPD1, GPHN, GPR132, GPR158, GPR161, GPR171, GPR174, GPR19, GPR37L1, GPS1, GPX2, GRAMD1B, GRAP2, GREM2, GRHL1, GRID2IP, GRIK1, GRIN2A, GRIN2B, GRIPAP1, GRK3, GRM4, GRP, GRPR, GSC, GSDMC, GSK3A, GSTM2, GSTM4, GSTT2, GTPBP1, GTSF1, GUCY2C, GZMB, H2AB1, H2BC3, H3-3A, HAAO, HACD1, HAL, HAUS6, HAUS8, HAVCR1, HBA1, HBG2, HCAR3, HCK, HDAC4, HERC2, HERC5, HERC6, HERPUD1, HES1, HEY1, HGF, HHIP, HIPK4, HK2, HK3, HLA-DMA, HLA-DMB, HLA-DOA, HLA-DPA1, HLA-DPB1, HLA-DRA, HMG20A, HMGA2, HMGCS2, HMOX1, HOXA13, HOXA6, HOXB4, HOXB5, HOXB6, HOXB8, HOXC12, HOXD10, HOXD11, HOXD9, HP, HPD, HPGD, HPR, HPS3, HPS6, HR, HRAS, HRH2, HS6ST2, HSD17B13, HSD17B8, HSDL1, HSF4, HSPA1A, HTR1B, HTR7, HYAL3, HYI, IBSP, ICOS, IDH3A, IDH3B, IFI16, IFI27, IFI27L1, IFI30, IFI35, IFI44, IFI44L, IFIH1, IFIT1, IFIT1B, IFIT2, IFIT3, IFIT5, IFNL2, IGF2BP1, IGHMBP2, IGSF11, IGSF21, IGSF3, IHO1, IKZF1, IKZF5, IL10, IL12B, IL15RA, IL18R1, IL18RAP, IL1R2, IL1RAPL1, IL1RN, IL22RA2, IL24, IL31RA, IL4I1, IL7, INAFM1, INSYN2B, INTS10, INTS11, IPCEF1, IPO13, IPO8, IRAG2, IRAK2, IRAK4, IRF1, IRF2, IRF2BP1, IRF9, IRS2, IRX5, ISLR2, ITGA2B, ITGAL, ITGB3, ITIH6, ITPA, IVD, JAK2, JAK3, JAKMIP2, JMJD4, JMY, JPH3, JTB, JUND, KANK4, KAZALD1, KAZN, KCNA5, KCND1, KCNF1, KCNH1, KCNH3, KCNH8, KCNIP1, KCNK12, KCNMA1, KCNV2, KCTD9, KDELR1, KDF1, KDM3A, KDM4E, KDM7A, KEL, KHDRBS2, KIAA0513, KIAA1210, KIF21B, KIF5C, KIRREL3, KISS1R, KLB, KLHDC3, KLHDC4, KLHDC8A, KLHL10, KLHL21, KLHL30, KLHL33, KLHL36, KLHL41, KLHL42, KLHL8, KLK13, KLRC2, KLRF1, KLRG1, KPNA6, KRABD1, KRABD5, KRT1, KRT10, KRT13, KRT77, KRT78, KRT79, KRT8, KRT9, KSR1, KSR2, KYAT1, L3MBTL3, LACTB, LAGE3, LAMP3, LAMP5, LAMTOR3, LANCL3, LAP3, LARGE2, LASP1, LAT2, LDHAL6B, LEKR1, LEP, LFNG, LGALS12, LGALS3BP, LGALS9B, LGI2, LGR5, LHCGR, LHX2, LHX6, LILRA4, LILRB2, LIN37, LIN54, LIN7A, LINGO1, LINS1, LIPN, LIX1, LLGL2, LLPH, LMO1, LMOD2, LMOD3, LOC102724197, LONP1, LPIN3, LPO, LPXN, LRCH1, LRIG3, LRIT3, LRP11, LRP5, LRRC14B, LRRC18, LRRC23, LRRC24, LRRC31, LRRC37A, LRRC37A3, LRRC41, LRRC45, LRRC46, LRRC47, LRRC49, LRRC4C, LRRC58, LRRC75A, LRRFIP1, LRRIQ3, LRRK2, LRRTM3, LRRTM4, LRWD1, LTB, LTBP3, LTBP4, LXN, LYPD2, LYPD5, LYPLA2, LYPLAL1, LYSMD4, LYZ, LZTS2, MAB21L3, MAB21L4, MACIR, MAD1L1, MAFG, MAGI3, MAGT1, MANBA, MANEA, MANEAL, MAP1LC3A, MAP2, MAP2K2, MAP2K6, MAP3K15, MAP3K5, MAP3K6, MAP3K8, MAP7D1, MAPDA, MARVELD3, MASP1, MATCAP1, MATN3, MAU2, MAVS, MBD1, MBTPS2, MCCC2, MCF2, MCRIP2, MCTP2, MDGA1, MDK, MECR, MED21, MEF2D, MEP1A, MESD, MESP1, METTL26, METTL27, MFGE8, MFN2, MFSD6L, MGAT3, MIB2, MICAL3, MICB, MICU3, MIGA1, MITD1, MLIP, MLKL, MLLT1, MLXIPL, MMAB, MMP10, MMS19, MNDA, MOB1B, MOB2, MOCS2, MON1B, MORF4L1, MORN1, MOV10, MPIG6B, MPV17, MPZ, MROH2A, MROH8, MRPL12, MRPS11, MRPS26, MRPS31, MRPS35, MS4A14, MSH4, MSR1, MSRA, MSTN, MT1H, MTCH1, MTCL2, MTF2, MTFR1L, MTG1, MTMR11, MUC12, MUC13, MUC19, MUC3A, MUC6, MUC7, MVB12B, MVD, MVK, MX2, MYBPC2, MYBPHL, MYCL, MYH2, MYH6, MYH7, MYL11, MYL4, MYLK3, MYO10, MYO15A, MYO16, MYO18B, MYO1B, MYO3B, MYO7A, MYOM2, MYOT, MYOZ1, MYOZ2, MYT1, N4BP2, NAAA, NABP1, NANOS3, NARS2, NAV2, NAXD, NBPF14, NBPF15, NBPF3, NCF2, NCKAP5, NDFIP2, NDRG4, NDUFA10, NDUFA11, NDUFA13, NDUFAF1, NDUFS4, NDUFS7, NDUFV1, NEB, NECAB2, NECAB3, NEK10, NELFE, NENF, NEURL1, NEURL3, NFAM1, NFKB1, NFKBIB, NFKBIL1, NFYC, NGEF, NHLRC3, NIBAN1, NIBAN3, NIM1K, NKAPL, NKX3-1, NME3, NMI, NMNAT2, NOC2L, NOL3, NOMO3, NOS1, NOS2, NOTCH4, NPAS1, NPAT, NPIPA2, NPIPA3, NPIPB8, NPLOC4, NPM3, NPPA, NPR3, NR1H3, NR4A2, NRBF2, NRCAM, NRG4, NRIP1, NRN1L, NRTN, NSFL1C, NSMCE3, NSMCE4A, NTM, NUDT12, NUDT17, NUDT6, NUMBL, NUP50, NUTM2E, NUTM2F, NXPH4, OAS1, OAS2, OAS3, OASL, OAT, OAZ3, OBP2A, ODAM, OGFOD3, OMG, OR2A1, OR3A2, OR51B4, OR51B5, OR51B6, OR51I2, OR51M1, OR52B6, OR56B1, OR5B21, OR5P2, OR6V1, OR9A2, ORM1, OSBPL9, OSCP1, OSTC, OTOF, OTOG, OTUB2, OTULINL, OTX1, OXCT2, OXLD1, P2RX7, P2RY14, P2RY6, PAAF1, PADI3, PAEP, PAGE2B, PAM, PAPPA, PAPPA2, PARD6A, PARP12, PARP14, PARP15, PARP3, PARP9, PATL1, PAX1, PBX2, PCBP4, PCCA, PCDH11X, PCED1B, PCGF6, PCK1, PCSK1, PCYT2, PDCD1LG2, PDE1B, PDE3A, PDE6B, PDGFC, PDIA3, PDLIM2, PDRG1, PDZD7, PDZK1IP1, PDZRN4, PEBP1, PEF1, PEX10, PEX14, PEX6, PFKFB1, PFKFB4, PFKL, PGAP4, PHACTR1, PHC2, PHF10, PHF11, PHF21B, PHKG1, PHOSPHO1, PHRF1, PI3, PIANP, PIAS2, PIAS4, PIDD1, PIEZO2, PIGQ, PIN4, PIP, PIP5KL1, PIPOX, PKD2L1, PKHD1, PKIB, PKN1, PLA2G3, PLA2G4C, PLAAT2, PLAAT4, PLAC8, PLAC8L1, PLCD1, PLCXD2, PLCXD3, PLEK, PLEKHA1, PLEKHA2, PLEKHG5, PLEKHJ1, PLEKHM2, PLGLB1, PLIN1, PLIN4, PLK5, PLPP1, PLTP, PLXNA3, PM20D1, PMF1-BGLAP, POGLUT2, POLL, POLR2B, POLR2C, POMGNT1, POPDC2, POTEM, PPEF1, PPIL3, PPP1R12C, PPP1R26, PPP1R8, PPP2CB, PPP2R1A, PPP2R2A, PPP2R2B, PPP5C, PPP6R3, PPRC1, PPT2, PRB2, PRDM16, PRDX2, PRELID3A, PRG4, PRKAA2, PRKAG3, PRKAR1B, PRMT7, PROB1, PROC, PROX1, PRPH, PRPS1, PRR12, PRR19, PRR4, PRRC2A, PRRG2, PSCA, PSD3, PSG8, PSIP1, PSKH1, PSMA4, PSMB8, PSME1, PSME2, PSPH, PSPN, PSTPIP1, PTCHD4, PTDSS2, PTGDS, PTGER2, PTOV1, PTPN12, PTPN20, PTPRQ, PTTG2, PUM1, PWP2, PWWP2B, PYCR1, PZP, R3HCC1, RAB11B, RAB15, RAB21, RAB26, RAB37, RAB39A, RAB3B, RAB40B, RABGGTB, RAC3, RACK1, RAD54L2, RAD9A, RAET1E, RAI14, RAMAC, RAMP1, RANBP10, RANBP3L, RAP1B, RAP2A, RAPSN, RASA4B, RASGRP2, RASSF7, RB1, RBM15, RBM20, RBM33, RBMXL1, RCC2, RCHY1, RCOR1, RCSD1, RCVRN, REM2, RENBP, RESF1, RETREG2, REXO4, RFLNB, RFNG, RFX1, RGPD4, RGS20, RHCG, RHOBTB3, RHOXF2, RIC8A, RIMBP3, RIMS1, RIMS4, RIPK3, RIPOR2, RNF103-CHMP3, RNF113B, RNF181, RNF182, RNF187, RNF212B, RNF213, RNF214, RNF222, RNF32, RNPEPL1, ROBO1, RP1L1, RP2, RPGRIP1, RPL10, RPL10A, RPL13, RPL13A, RPL17, RPL18, RPL28, RPL32, RPL36, RPL36AL, RPL37, RPLP0, RPLP2, RPS10, RPS15, RPS18, RPS2, RPS23, RPS27L, RPS4X, RPS5, RPS6KA3, RPS6KB2, RPS9, RRAD, RRH, RRP12, RSAD2, RSPO3, RSPO4, RTL1, RTP4, RUFY4, RUVBL2, RWDD1, RYR1, S100A1, S1PR3, SAMD3, SAMD9, SAMD9L, SAMHD1, SAP30, SART1, SASS6, SCAF1, SCAND1, SCAP, SCARA3, SCARB2, SCD, SCGB1D2, SCN5A, SCN9A, SCUBE1, SDAD1, SDF4, SEC11A, SEC14L2, SEC14L6, SEC23IP, SEC61G, SEC63, SECISBP2L, SELENOS, SELL, SEMA3A, SEMA3D, SEMA7A, SERAC1, SERF1B, SERHL2, SERPINB2, SERPIND1, SETX, SEZ6L, SFTPD, SFXN4, SH2D7, SHISA2, SHISA9, SHOC1, SIDT1, SIGLEC11, SIGLEC12, SIGLEC9, SIM2, SIRAL2, SIRPB1, SIRPB2, SIRPD, SIRT3, SIRT7, SKI, SKIC8, SLAMF8, SLAMF9, SLC12A1, SLC12A3, SLC13A2, SLC16A12, SLC16A4, SLC18A2, SLC19A3, SLC1A3, SLC20A1, SLC22A9, SLC23A3, SLC24A1, SLC25A10, SLC25A11, SLC25A12, SLC25A24, SLC25A29, SLC25A3, SLC25A33, SLC26A3, SLC26A4, SLC2A13, SLC35E3, SLC35F3, SLC38A1, SLC38A6, SLC39A3, SLC44A3, SLC4A3, SLC4A8, SLC52A3, SLC5A6, SLC60A1, SLC66A1, SLC67A2, SLC6A2, SLC6A4, SLC7A14, SLC9A2, SLC9A3, SLC9A5, SLC9A7, SLC9D1, SLFN11, SLFN12, SLFN12L, SLTM, SMIM12, SMPD1, SMPDL3A, SNAI1, SNAPC3, SNRPD3, SNTB1, SNX10, SNX11, SNX13, SNX29, SOCS6, SORBS3, SOX9, SP100, SP110, SP140, SP140L, SPATA18, SPATA20, SPATA22, SPATA24, SPATA2L, SPATA32, SPDYE2, SPDYE2B, SPECC1L, SPG7, SPHK2, SPINDOC, SPINK5, SPIRE2, SPMIP2, SPOCD1, SPRING1, SPRN, SPRR1A, SPRR1B, SPTA1, SPTB, SPTSSB, SRBD1, SRP14, SSPN, SSTR3, SSX2IP, ST18, ST6GALNAC3, ST8SIA5, STAC3, STAG3, STAMBPL1, STARD4, STAT1, STAT2, STAT4, STIM1, STING1, STK10, STK17A, STK25, STK31, STK32C, STK35, STK39, STK40, STKLD1, STOX1, STPG1, STRA6, STRA8, STRIP2, STRN4, STXBP4, STXBP5L, SUGP2, SULT1A2, SULT1A4, SULT1B1, SULT1C3, SURF2, SUSD1, SV2B, SV2C, SYCE2, SYCN, SYNGAP1, SYNJ2BP, SYNPO2L, SYNRG, SYT15, SYTL2, TACC2, TADA2A, TAF10, TAF1C, TAOK3, TAP1, TAP2, TAS2R19, TAS2R43, TASOR2, TAT, TBC1D24, TBC1D2B, TBC1D3B, TBC1D3H, TBCK, TBX18, TBX5, TBXA2R, TCAP, TCF25, TCHH, TCL1A, TCTN1, TDRD9, TECR, TEKT3, TENM2, TENT2, TENT5B, TESPA1, TEX11, TEX14, TF, TFDP3, TFE3, TFPI, TFR2, TGFBRAP1, TGM1, TGM4, THAP11, THAP4, THAP6, THBS3, THEMIS, THRSP, THSD7B, TIAM2, TIGD3, TIGIT, TIMM17B, TIMM44, TLDC2, TLR2, TLR3, TLR8, TM4SF19, TM4SF4, TMBIM4, TMC8, TMCC3, TMCO6, TMEM106A, TMEM115, TMEM123, TMEM128, TMEM130, TMEM132C, TMEM132E, TMEM134, TMEM145, TMEM161A, TMEM176A, TMEM176B, TMEM178B, TMEM198, TMEM208, TMEM222, TMEM229B, TMEM240, TMEM266, TMEM273, TMEM37, TMEM50B, TMEM60, TMEM62, TMEM72, TMEM80, TMEM87A, TMEM98, TMPRSS11A, TMPRSS9, TNFAIP3, TNFAIP8, TNFRSF10B, TNFRSF25, TNFRSF4, TNFSF18, TNK2, TNKS, TNMD, TNNC1, TNNC2, TNNI1, TNNT2, TNNT3, TNR, TNRC6A, TNS3, TP53, TP53I11, TPGS1, TPP1, TRABD2A, TRADD, TRAF1, TRANK1, TRAPPC2L, TRAPPC5, TRARG1, TRDN, TRHDE, TRIM21, TRIM22, TRIM27, TRIM34, TRIM35, TRIM38, TRIM5, TRIM58, TRIM59, TRIM69, TRIM71, TRNP1, TRPC5, TRPM5, TRPV3, TRUB1, TSEN54, TSFM, TSPAN1, TSPAN11, TSPEAR, TSPO, TSSK4, TSSK6, TTBK2, TTC14, TTC16, TTC9, TTN, TTPA, TUBA3E, TULP1, TULP3, TULP4, TUSC1, TVP23A, TXK, TXNDC15, TXNDC2, TXNRD3, U2AF1L4, UBA7, UBALD2, UBASH3A, UBE2J2, UBE2L6, UBE2M, UBE2Q2, UBE2V1, UBL4A, UBOX5, UBXN6, UCK2, UFL1, UGT2B7, UNC13A, UNC13D, UNC5C, UNC79, UPB1, UPK1B, UPK2, UPRT, UROD, UROS, USH1C, USH2A, USP17L22, USP18, USP22, USP30, USP44, USP6, UTP4, UTRN, UTS2, VANGL1, VARS1, VARS2, VBP1, VCX3B, VEPH1, VIL1, VIT, VLDLR, VMAC, VNN2, VOPP1, VPS13C, VPS33B, VPS4A, VPS51, VPS9D1, VSTM2L, VWA1, VWA5B1, WASF2, WASHC2A, WASHC3, WBP11, WDR87, WDTC1, WFDC3, WHAMM, WIZ, WNT3, WNT7A, WRNIP1, WSCD2, WT1, XAF1, XKR6, XKR8, XPO7, XRN1, XRRA1, YARS2, ZAP70, ZBED2, ZBED3, ZBTB42, ZBTB45, ZC3H18, ZC3H4, ZC3HAV1, ZCCHC14, ZCCHC18, ZCRB1, ZDHHC1, ZDHHC16, ZDHHC21, ZFAND2B, ZFP57, ZFTRAF1, ZKSCAN7, ZMAT3, ZMAT4, ZNF101, ZNF117, ZNF143, ZNF154, ZNF169, ZNF182, ZNF200, ZNF230, ZNF254, ZNF257, ZNF267, ZNF277, ZNF281, ZNF324, ZNF324B, ZNF345, ZNF350, ZNF358, ZNF362, ZNF383, ZNF446, ZNF486, ZNF488, ZNF496, ZNF497, ZNF514, ZNF529, ZNF571, ZNF577, ZNF595, ZNF599, ZNF607, ZNF609, ZNF672, ZNF683, ZNF71, ZNF81, ZNF816, ZNF829, ZNF839, ZNF846, ZNF865, ZNF880, ZNF92, ZNFX1, ZPLD1, ZRSR2, ZSCAN1, ZSCAN2, ZXDA, ZXDB
